Paper: PMC6396536
Gene lists read by software from the paper's tables and supplementary files (Rummagene). Names were converted to human gene symbols, whatever the organism studied; row order is not kept.

Column: 40659_2019_216_MOESM1_ESM.docx-0-Unnamed_0
Caption: the manufacturer’s protocol. The PCR reactions (20 μL) contained 20 ng of template cDNA, **1**  Additional file 1: Table S1. The PCR primer sequences
Genes (9): BLNK CCL19 CR2 FOSB FOXP3 MAP3K7 NOX1 NOXA1 TLR4
